Paper: PMC5635057
Gene lists read by software from the paper's tables and supplementary files (Rummagene). Names were converted to human gene symbols, whatever the organism studied; row order is not kept.

Column: fnmol-10-00319.nxml--Gene
Caption: Table **1**  Potential mechanisms of AD genesABCA7ADAM10APOEAPPBIN1CASS4CD2APCD33CELF1CLUCR1DSG2EPHA1FERMT2HLA-DRB5/DRB1INPP5DMEF2CMS4A4/MS4A6ENME8PICALMPSEN1PSEN2PTK2BSLC24A4/RIN3SORL1TREM2ZCWPW1
Genes (24): ABCA7 ADAM10 APOE APP BIN1 CASS4 CD2AP CD33 CELF1 CLU CR1 DSG2 EPHA1 FERMT2 INPP5D MEF2C NME8 PICALM PSEN1 PSEN2 PTK2B SORL1 TREM2 ZCWPW1
